Paper: PMC13385712
Gene lists read by software from the paper's tables and supplementary files (Rummagene). Names were converted to human gene symbols, whatever the organism studied; row order is not kept.

Column: 42003_2026_10057_MOESM3_ESM.xlsx-Shared_and_Unique_DEPs_Jejunum-Unnamed_10
Genes (7): PASK APOC2 SIX5 SEMA3B ELOVL7 WASHC2A CSPG4
